Paper: PMC7326009
Gene lists read by software from the paper's tables and supplementary files (Rummagene). Names were converted to human gene symbols, whatever the organism studied; row order is not kept.

Column: fgene-11-00501.nxml--Gene
Caption: The 18 pQTLs are presented with a representative variant at each association signal in **Table 1**  Genome-wide association of genetic variants with abundance of ribosomal protein*RP11-483P21.3–CACNA1AWDR38AC083864.3AC079150.3MARK2TGFBR2ATP11BKCNA6BMP6RP4-705D16.3GPR12KIR2DS4AC073071.1
Genes (9): BMP6, KCNA6, GPR12, CACNA1A, WDR38, TGFBR2, MARK2, ATP11B, KIR2DS4
